Paper: PMC10007741
Source: Rummagene, which extracts columns of genes from supplementary tables. Genes are given as human symbols even where the study used another organism, and not in the table's order.

Column: 12906_2023_3902_MOESM3_ESM.xlsx-Animal_PCR-The_expression_of_NLRP3_NF-kB_Caspase-1_and_IL-18_in_the_aorta_of_normal_mice_and_atherosclerotic_mice_Corresponding_to_figure1C
Caption: Additional file 3
Genes (8): ATP5PF, C2, C6, CLIC1, DIO2, F2, PLEKHM1, TWF1

Column: 12906_2023_3902_MOESM3_ESM.xlsx-Animal_PCR-Unnamed_21
Caption: Additional file 3
Genes (5): ARHGEF15, C5, F5, GPANK1, MAB21L3

Column: 12906_2023_3902_MOESM3_ESM.xlsx-cell_PCR-Unnamed_21
Caption: Additional file 3
Genes (10): ARHGEF15, C12orf57, C5, ELSPBP1, ENPP3, F10, F5, GPANK1, H1-0, MAB21L3
